Source: Rummagene, which extracts columns of genes from supplementary tables. Genes are given as human symbols even where the study used another organism, and not in the table's order.

Genes (14): RECK CDK2AP1 CD82 KLF6 ST13 ST18 IL24 ST7 DENND2B ST14 SDCBP CRYBG1 CADM1 MMP11
Column: bcd-24-0278_supplementary_tables_suppst1.xlsx-index-Unnamed_0

Genes (27): BLK GRIK4 VPREB1 NKX2-4 IGFBPL1 KCNJ12 FREM1 MPDZ ZNF793 VPREB3 TMPRSS3 ADGRV1 MNX1 STMND1 CATSPERD ACSBG2 PKP2 MN1 BHLHE41 TMPRSS15 CNTNAP3 TKTL1 FAM3D KCNN1 PDGFRA ROBO2 MECOM
Column: bcd-24-0278_supplementary_tables_suppst1.xlsx-ST3-Unnamed_3; bcd-24-0278_supplementary_tables_suppst1.xlsx-ST3-Unnamed_4

Genes (5): FIP1L1 MPDZ FREM1 DUSP22 TRPC4AP
Column: bcd-24-0278_supplementary_tables_suppst1.xlsx-ST3-Unnamed_11

Genes (340): AMHR2 ATAD3C TMEM259 RFPL2 SAPCD1 WDR4 IRF7 KYNU OLIG2 RTBDN SYT10 OR7D2 WDR86 BAP1 DXO NBPF20 LTC4S ZDHHC4 PRDM6 PRSS53 BICDL1 PIGL FBXO47 CHST12 DUSP7 SLC25A41 PRSS56 RPRML LST1 NRN1L SNAPC2 MRPL24 PTPN6 PRPSAP1 LYPD3 CACFD1 LMTK3 DDX54 GFI1 S100A10 WNT10A TRIM7 CTXN1 UBE2M MFAP5 SDS XAB2 TTYH3 KRT15 PFDN2 RRP9 MBD6 SNCG VWA7 NPIPA7 NKX6-1 FOXD4L5 ZSWIM7 CD320 ARHGEF1 HDGF ZNF763 CD79B POLRMT MYO15A PHYHIP CFB C17orf107 PLBD2 LY6G5C LAG3 FAM174C ZBTB45 KTI12 CPB1 NRGN CHCT1 SH2D2A ZNF439 APOL6 ZNF853 KRT83 RRAD DNLZ CCT3 C4B SHH CNN2 RAMP3 ZNF296 OR2T33 AKAP10 B4GALT3 ZNF69 CAV3 MCOLN1 ATP5F1D MAGEL2 CSF3R GGT1 KLK6 ABHD14A EEIG1 PPIP5K1 ORM1 FOXR2 NPRL2 ABCB5 ADORA2B FAM131C AK1 CLASRP KIFC2 PRRT1 ITIH4 DDX56 HLA-DQA2 TRABD2A NDUFS6 RAPGEFL1 SCARB1 CCDC144A BRAT1 APOL4 MBD3L3 ZNF418 PCDHB3 YWHAG ANKRD13B OR14A16 SURF2 SLITRK1 PRPF38A PCYOX1L TNFRSF1A CCM2 GPX4 TAP1 CDCA8 RBP5 IFNAR2 GNPAT AK8 CLEC4A ENO3 LRCH2 C4A CFAP298-TCP10L ZP3 MPP1 SCN10A MNX1 ATP5PF MANF SLC25A25 UFC1 FBXL6 CACNA2D2 GTF3C5 ADAMTS13 ZNF44 RUFY1 MAPK7 PPIC IL10RB HIC2 ZNG1E SH2D4B ASNS TSSK4 EIF4E1B SALL1 MYLK3 ALAS1 FST TGM1 AGER CORO6 AP1G2 TM6SF2 ARL17B PIP5KL1 LHX5 TSPAN17 TNNI2 TRIM52 NACAD ZNF404 RAB35 LRRC66 PDE6G C9 AK6 ORC1 FAM153A ORM2 TNS2 IFT54 TMEM115 CISH MAP1A GFI1B NCOR1 GPSM3 NEUROD6 TSNAXIP1 SHMT1 PLXDC1 CCDC146 FBLL1 CCDC159 NOX4 RASL10A PCDHGC4 VWDE FRMD1 STKLD1 CLIC2 ZNF280A SLC26A6 HLA-DQB2 CLTCL1 CATSPERG FTCD POLR2J2 HOXB3 DEDD TXNDC12 POMT1 MFAP4 MAGEC3 BSN SLC2A6 ZNG1F DOC2B LSP1 RECQL4 CNTNAP3B FOXJ2 EVI2A USH1G SPESP1 DNTT CBLN3 KCNG2 ATP4A UPK3BL1 MAP2K7 NPIPB4 SUMF2 TMEM132A TP53TG3B PTGES2 ZNF837 ZNF358 CD19 KRT18 TNNT2 STH CENPT GLYCTK HMOX1 SAMD9 AZU1 HOXB4 RNFT2 MAG INHBB C3AR1 DPM2 LTB HES5 ZNF563 GBGT1 SPHK1 CYB561D2 NKX2-2 PLA2G12B TRAIP CDK3 MED22 MROH1 DKK4 RP9 RASSF1 HOXB2 LYPD5 KANK3 TRIM74 NT5DC2 NPIPB5 XAF1 OPLAH CPSF1 RPL29 SLC2A3 FSTL3 GNL3 UBALD2 GABRP SYNPO PRSS36 PCSK9 SIAE PLEKHG4B CSAD C1R SOX8 MYO1G FOXH1 MYL5 IFRD2 RUMY4 SFTPA2 TRIP13 OASL MYC TRIM28 DLX5 EFNA2 NTN3 SF3B4 C6orf136 NFKBIL1 ST6GALNAC6 KCNK9 OBSCN GP1BB ZC3H12C CEL CD209 TMPRSS3 GPATCH4 DNMT1 WDR18 CYP21A2 LFNG PITPNM3 FOXJ1 HES2
Column: bcd-24-0278_supplementary_tables_suppst1.xlsx-ST4-Unnamed_2

Genes (358): C4A PITPNM3 PRDM6 CNN2 NFKBIL1 SLITRK1 SCN10A EEIG1 IL10RB PRSS53 TMEM115 FBLL1 MAG PRRT1 SYNPO CATSPERG MAPK7 IFRD2 SALL1 LRCH2 PLEKHG4B SH2D2A MFAP4 FAM153A PCGF2 CHCT1 BICDL1 ALAS1 TXNDC12 GFI1 WNT10A HOXB3 SNCG TTYH3 LY6G5C KCNG2 CPSF1 C4B TNNI2 NT5DC2 WDR18 CLASRP PFDN2 POLR2J2 NPIPB4 UBE2M RASSF1 CBLN3 GFI1B MED22 SF3B4 ZNF296 ZNF439 CAV3 DNTT DKK4 CD19 SLC2A3 ZNF763 PIP5KL1 ANKRD13B TGM1 RAPGEFL1 DNMT1 CCDC146 ZNG1E VWDE CSAD ORC1 SYT10 MBD3L3 TNS2 NEUROD6 CSF3R HLA-DQB2 AZU1 PRAG1 AMHR2 SCARB1 SAPCD1 MRPL45 PCDHGC4 NDUFS6 DPM2 TBC1D3H CPB1 ATP5F1D TMEM259 SURF2 RFPL2 FBXL6 ASNS BAP1 GTF3C5 NKX6-1 PRPSAP1 CHST12 B4GALT3 DNLZ CCDC144A ZNF44 FAM131C TNFRSF1A C17orf107 NRN1L GPSM3 KYNU FBXO47 ZNF418 ADORA2B FOXR2 STKLD1 GPATCH4 AK1 SNAPC2 EPOP CLEC4A FST RNFT2 TAF9 RRP9 TNNT2 DUSP7 SIAE NPRL2 UFC1 ATP5PF LST1 RAB35 GLYCTK ZNG1F SHH FOXJ2 GPX4 PLA2G12B GP1BB DDX56 GNPAT LAG3 MYC NPIPA7 H2AB3 NOX5 ZC3H12C NPIPB3 CENPT TSPAN17 SDS ST6GALNAC6 KIFC2 PCDHB3 CDK3 CEL MROH1 TRIM7 BRAT1 RBP5 PRSS56 PRSS36 BSN ORM2 FTCD FOXH1 S100A10 FSTL3 ATP4A AKAP10 OR7D2 ZBTB45 OPLAH AK8 PRPF38A INHBB ZNF69 PLBD2 YWHAG TSSK4 RTBDN MANF CLIC2 HOXB4 ATAD3C NCOR1 NACAD APOL4 PPIC KLK6 RPRML NKX2-2 WDR86 HES2 CYP21A2 EFNA2 XAF1 IFT54 KRT15 RUMY4 CCT3 GGT1 OBSCN TBC1D3F PCYOX1L CISH ZNF563 TRIP13 ABHD14A TSNAXIP1 PLXDC1 C9 KRT18 OLIG2 C1R SPESP1 GABRP CCDC159 ZSWIM7 TMEM132A DDX54 PIGL CYB561D2 RPSA2 MYO1G MAGEL2 RP9 STH SFTPA2 SLC25A41 ITIH4 TBC1D3 RECQL4 DLX5 CORO6 ABCB5 PHYHIP MPP1 ZNF280A ORM1 TRAIP MYO15A NTN3 C6orf136 NOX4 POLRMT GBGT1 NDUFA7 ARHGAP23 MCOLN1 USH1G HOXB2 ZDHHC4 CCM2 FOXD4L5 LHX5 TP53TG3B TRIM28 RAMP3 FOXJ1 C3AR1 FAM174C NRGN OR2T33 HDGF KCNK9 EVI2A MBD6 SHMT1 TBC1D3C OASL ZP3 DEDD UPK3BL1 CNTNAP3B SH2D4B AP1G2 RASL10A HES5 CLTCL1 LSP1 LFNG XAB2 SUMF2 GNL3 ZNF404 CD209 PPIP5K1 TBC1D3G EIF4E1B APOL6 LYPD3 NPIPB5 DOC2B DXO SLC25A25 LYPD5 LTB TRABD2A OR4F29 PCSK9 CD79B MRPL24 ZNF853 MAP2K7 CATSPERQ RUFY1 IRF7 SAMD9 SOX8 SPHK1 RPL29 MYLK3 HIC2 CD320 WDR4 TRIM52 HGH1 ARHGEF1 FRMD1 SLC26A6 KANK3 MFAP5 UBALD2 SLC2A6 ZNF837 TRIM74 NBPF8 LTC4S LMTK3 CDCA8 PDE6G CTXN1 OR14A16 LRRC66 POMT1 HLA-DQA2 ZNF358 HMOX1 VWA7 KTI12 MLLT6 AGER ADAMTS13 CACNA2D2 MYL5 KRT83 ENO3 ARL17B PTPN6 CFB MAP1A CACFD1 TM6SF2 IFNAR2 MNX1 PTGES2 MAGEC3 TMPRSS3 RRAD TAP1
Column: bcd-24-0278_supplementary_tables_suppst1.xlsx-ST4-Unnamed_3

Genes (7): IPO8 MLLT6 BCAS3 SLC12A7 DDX31 SCN8A MRPL45
Column: bcd-24-0278_supplementary_tables_suppst1.xlsx-ST4-Unnamed_10

Genes (1370): HOXA9 LRRC61 TMEM108 EMX2 FEZF1 MLEC ZNF189 TBC1D4 BCL2 SLC44A5 NUP58 IRF2BP2 CLK1 REX1BD TOP1 PHACTR4 BLOC1S3 ZXDC SKI WNT5A ARHGEF7 MMP12 UFC1 LTBP4 BIN3 INTS11 NELFA RABL2B KIF2C PIK3R2 D2HGDH PALM2AKAP2 LRRN2 SYNDIG1 VCL ASPSCR1 CCDC34 ROBO2 PVRIG HNRNPA1 LRRC58 POU4F1 HMGCR PDGFRA HOXA11 TSKU ATP6V0E2 ZBTB18 AGPAT2 CCNB2 FBXL7 GRIN2A CEP63 ZNRF3 PIAS1 FAAH BAP1 P4HA2 TRUB2 CEP112 GAK RBFOX3 FOLR1 PPP2CB VWA5A ZNF37A QRICH1 CBX2 VWDE RRAGC CPSF7 FPGT HERC3 APCDD1 TPRG1L ELSPBP1 TIMM50 DNAJC4 B4GALT1 NRDC FXR1 RSU1 SERTAD4 SUN1 ARHGAP32 PTBP3 TBC1D20 LMAN1 PBX1 HOXD8 PSRC1 RPL3L MED16 GRIN3A TRIL ARMC6 RPUSD4 SPON2 APBA2 FAM120A SPRED1 HTRA2 CCNA2 ELAVL3 FBXO8 SNTG1 GPC6 SYT10 PTPN18 COPG2 TRIM52 STAC2 FDX1 PGAP2 ANXA6 NDUFAF6 POLR2J DDX43 SLC44A1 ZNF202 SAFB BRME1 KBTBD2 SYT7 TNNI1 PIM3 ADIPOR2 CDC45 SOCS2 NPS GPAT4 AFF1 SRCAP HGS AP4M1 MDH2 SLC25A39 SHISA6 RPS23 NDUFB2 THBD SLC12A9 GRIK2 PSIP1 NRCAM TMEM215 PRPF3 NCAPD2 RND3 PTP4A3 NHERF1 COL26A1 STAG3 TACC3 CDK6 TERF1 TWIST2 SSR3 RPL22 FOXF1 FAM193A CDH4 NXPH3 IMP4 TENM3 ARC SPECC1 RFNG FBXL12 SPAST TICRR DBF4 FUBP3 LAMB1 ACTN2 HJURP ATN1 DPYD TONSL TTC28 CD40 ATP5PD BMP2 DYSF PHF20 CNTRL SEMA6D ATXN2L CSNK2A1 TXNDC15 MOB3A RBBP6 ZNF548 DPAGT1 RPS19 HNRNPL UNC5B GLI1 EFS EBF2 SEMA3E LARS1 COL6A3 ASNS CCDC92 A4GALT CHN1 LRIF1 INTS9 PDZRN3 UBQLN4 BUD13 FIRRM TXNRD1 ETV6 ST8SIA3 CAPS2 CTDSP1 UBA2 COL6A2 PTPRK RAC1 COL23A1 CXXC1 TEAD1 RAVER1 FOXN4 INKA2 ZNF679 NPNT EHD1 PKIB PTTG1 ZNF804B COL6A1 CDH11 GLI2 HLA-DRB5 SIRAL2 CRKL DHCR7 EXOC4 DCAF7 C8orf33 PCDHB16 DGAT1 TTYH3 DOT1L FANCA CHCHD3 RPL41 BRD3 BRD8 AKR1B1 AURKA HNRNPUL1 ZNF205 VANGL2 RSPO2 RNF220 RUNX2 MEX3A PLEKHF2 KLF7 SPTLC2 RPIA PDGFRB EMP1 SPP1 KRT83 UBALD1 DEGS1 NOTCH2 FAM174C TSPAN4 PCDHAC2 KCTD15 CDK11B TGIF2 CSPG4 TYMS U2AF1 SHOX2 KIF18B EFEMP2 FBXO45 ACER3 PLPP3 BAHCC1 SAFB2 CHI3L1 RBM33 ABLIM2 TRABD2A SYT1 SIPA1L2 SNX22 EEF1D PRDM6 PDPK1 KNOP1 ZIC2 ATF7 RRP7A GAR1 CARHSP1 AK2 HMG20B DAZAP1 BBS1 AAMDC GAS6 RNF130 CFL1 LNX1 ELN MICOS10 SMIM45 AP4B1 KCTD21 ARGLU1 UPF3A CD44 BTF3 POM121 HOXC11 SLC33A1 MIDEAS STK32B PAX6 ZNF618 NGLY1 TMEM230 MALT1 PCNT UTP18 SCAMP4 BNC2 RCC2 VHL SLC25A3 SFT2D3 SLC10A7 FCF1 LRMDA FNBP1L KDM4B PTGES3 TNFRSF19 DAAM1 CPLX1 POMZP3 EEF2 COL16A1 SLC7A8 RNF212 RPS3 PCGF3 HSF1 HMGN2 KCNMB1 MPHOSPH8 MADD ZNF117 SMARCB1 FBLN1 NIN CACNA2D3 GABRB3 FBXO46 RDX ITFG2 TSEN34 CCDC86 MGAT4B ZKSCAN1 SH3GLB1 RTF1 PPIL3 NAA40 DALRD3 PRELP CPAP AGO2 COQ8A EIF4ENIF1 EXO1 RPRD2 PLK1 SUSD1 ZNF34 CNN2 CRLS1 CLASRP RBCK1 SEC31A KIAA0040 DENR TMEM201 SFRP5 SEPTIN10 NUAK2 ADARB1 MAML3 SCG5 NEURL1B PPRC1 BTNL9 PPM1H YBX1 FN3KRP CSRNP2 NBEAL1 LTBP2 WDR6 LTBP3 NAPA UBALD2 TEKT2 DCP1A NDOR1 YY1AP1 HECW2 LEPR HAS2 MAZ GIGYF1 PATZ1 TSNARE1 SRRT BRI3BP HERPUD2 IPO5 TUG1 DEDD DKK1 TRAM1 KIF26A CDC34 RSL1D1 RECQL4 FRG1 VPS35L SPATC1L STON1 POLG2 PAGR1 LENG8 SLC6A3 FAM8A1 TFDP2 RGMB ZNF12 SCN5A POLE3 GPC5 ZBED3 GATAD2B ABTB2 ARHGDIG ZNF395 TUBGCP3 PCGF5 SF3A3 LGR5 HNRNPR FOXO6 DPP4 SOS2 ST7 RABGGTB CBR1 C2CD5 SCARB2 SEPTIN3 PYGL C1QL3 NYNRIN GFI1 MAP2K1 COPA CREB3 NDUFS5 SOX8 TSPAN18 CSDE1 UBE2G2 RPL18A TMEM204 ADRA2C ZNF592 BOK MTARC1 PEX1 ZBED4 ANP32B CIT RNF26 POLD1 SULF1 SACM1L ZFYVE19 SECTM1 RUFY1 RASA2 LMNB2 BET1L DPY19L1 NKD1 TMEM94 NDRG1 PRPF38A DHX34 MYC AMER2 COL1A1 MRC2 VCAN SP1 RPS28 PFN1 TCF20 ATAD3A GUCA1C TIGD5 RPL11 NAP1L1 GDI2 CCDC169-SOHLH2 UNKL PRDM1 ONECUT2 CEP44 RNF43 MUS81 FUT8 PPP1R3A FKBP10 ADAMTS9 MAML1 LRRC15 SLC13A4 TMEM39A ATG10 IMPDH2 PREX1 TMEM273 APOLD1 CRNKL1 DCDC1 RPL30 CHFR ZNF587 KCNJ12 GCOM1 PTER TRA2A EYA1 CCSER2 MESD SLC39A9 CNOT3 SKP2 GALNT7 HNRNPK TRIM62 TRAPPC14 TLL1 MAP4K4 NAMPT PRKG1 IGLON5 PCBP3 TBCK PIP5K1C SMARCD2 TTC19 SCGN SORCS3 RNPS1 RPL3 ENO2 KRT17 METRNL FAT4 GAPDH DTYMK APOL4 AFF4 SMC4 H3-3A GPN1 FOXM1 STT3A HEYL DERL2 MYO1D SLC12A2 LMO4 CHAF1B ZNF716 GNL3 IARS1 CCDC8 CNTNAP5 TMEM106B COLEC12 CAPZB NREP CROCC FRMD4A GADD45B TIMM13 SAP18 RHEX CENPF KHSRP TRMT10C RNF13 SH3BP4 ZCCHC24 PKP4 GAD1 B3GALT1 SLFN11 EDIL3 YPEL1 CORO2B MAN2C1 YWHAZ UBXN4 CTU1 TTC6 S100B BRD3OS LURAP1L ADNP KRI1 CREB3L2 PLCB1 PABPC1L SNRPF IRAG1 JUND RHOBTB3 TWIST1 ZNF175 CDCA5 NCAM2 PLCH2 INS-IGF2 AKR1E2 SEMA4C WLS NUCB2 EGFR CCDC80 DIABLO RPL13A ANKZF1 PPIC DNAJB1 PALD1 MEIS1 RAP1GAP2 RTN3 PRELID3A SPON1 HLA-DQB1 SRSF4 NTRK1 PDXP MARCKS ZZZ3 RBPJ DEFB1 PABPC4 SUCLA2 XRCC2 SPC25 UBE2S SLBP OCIAD2 NECAP1 ZNF480 PCDHB2 NFRKB MNS1 CPNE4 ZNF3 NGFR PRRT2 TBC1D1 RGL4 FKBP7 IL18BP NRP2 GALP EP400 MTCL2 INTS13 MCM2 GALNT15 ERCC3 DKK2 AKAIN1 H2AX CHCHD10 RAD9A GLT8D2 NOL8 DDX49 EHBP1L1 MED4 KIRREL3 HOXD11 MKI67 TYW3 NME4 AHNAK AFMID DCTD VAT1L TMEM229B BCL9 SH3BP1 INTS3 PCDHB11 IFT140 GOLPH3L CLIP2 TMEM176B ANXA4 PHC1 STK24 SLA PDGFA FAM161A CDIP1 PXDN TAF4 FRMD6 RINT1 AKAP6 CCDC7 QSOX1 TENT4A EPHA7 GJA3 HAS3 DDX11 ADAMTS14 PTPN12 LHX4 GPR15 TBC1D30 ING1 ATP8A2 EIF5A2 IP6K2 RUNX1 CDCA7 ADA2 ARPC5 NOP2 PDE1C PCDH17 CCDC68 SETD7 RPL24 CPNE1 GGA1 SKAP2 CLEC11A ANKRD37 ALK SAMD5 DRD2 C21orf58 IGDCC4 TAF6 RHOH LDB2 FRYL CDK4 CCDC174 COL19A1 MGAT4C NACAD NRIP2 ADAMTS1 GNB5 RASSF3 TENT5A DDOST GPR68 GOLIM4 FKBP14 CACHD1 PAX3 CKAP2L CELF3 CSTF1 ATP1A2 VPS28 CLTCL1 PLEKHA6 ESD SF3A1 CCM2 MBD3 CDHR1 GNB1 SP2 UGCG ATP1B3 KHDRBS1 MLST8 SPRY2 UNC5C ZNF217 ALPL MED25 MED10 KCND3 NOTUM HNRNPH1 APEX1 SF3B2 BRSK2 ITGB2 RAD51 SLC35F1 GREB1L CSNK1E DLX1 PTGER2 SPNS2 HDLBP RAB10 USP39 HSD17B4 RGS4 SAMD4B CBLL1 CACNA1A MOSMO GSE1 KHDRBS3 RMI2 ASCL1 PCDHB5 RAD21 SPSB4 U2AF2 TPM2 PRR11 APLNR PCDHB4 MRPL42 CHTOP NMNAT2 ST6GAL1 INSRR HECW1 CLCN2 CNIH2 PGBD5 MOB3B AOPEP MAP1S ADAM19 SREBF2 ARID1A POU4F2 RALGDS VWC2 SNX32 CHEK1 TWSG1 AMBRA1 CSK PAK1 MMP2 TGIF2-RAB5IF PRR7 CNOT4 RBM25 SLAIN2 ZMAT4 ZNF432 KAT5 JAM2 MARK3 GLDN PBX3 TSPAN14 FLT4 MFGE8 SMDT1 SLC8A2 RXRA MRI1 RPS9 THOP1 C1orf174 GAP43 GABRG1 DTL EML4 ETV1 RNASEH2C TMEM80 ITGA6 FANCI MAP3K1 CCNI POLR2M NCOA5 MAP6 CHODL POGZ CRYZ SLC41A1 COX18 DEPDC1 MROH8 TM9SF4 SNRPD2 TMEM196 ZNF664 MARK2 EPB41L4B SRGAP1 SLC4A5 SLC75A1 ABTB3 NIPA1 ZNF92 RPS6 HADH IPPK TPM1 STX16 CAMKK1 ZNF362 KRAS TIMCC ZNF43 TAF15 NUMA1 GLIS2 SAC3D1 CNTN5 NDUFA10 QDPR DCUN1D2 RBM14 NACA RHOU SLC6A6 PTPRT UBAP2L ASPH TNC ANGPTL2 PPAN-P2RY11 SLC30A6 PDE7A SLC35D2 MIIP H1-10 MSANTD2 MPST ELAVL1 PPAN UBE2QL1 CHD7 MSC SEPTIN11 ZC3H13 ITGA8 ILF3 RPL21 MMP11 CNIH4 IL17RA ZNF124 RPS2 TMEM243 PUM1 PRDX5 CYYR1 UHRF1 ACVR1 SH3BP2 URM1 ARHGEF26 CALCRL IPO7 TDRD9 UTP25 TUBGCP6 MTA1 PTCH1 SETBP1 FLRT2 ZNF367 PDGFD ZNF524 GATA2 NEFH CNGA3 SIPA1 FGL2 TENT2 CCNB1IP1 FAR2 ASTN2 ATP5PF WDR4 PRKRA ZNF706 GMCL1 TAMALIN NAV2 GFI1B PTGIS NR4A2 ATAD3B RPL4 ISOC1 ELF2 GPR78 PPA2 PEBP1 KIAA1549L APP SF1 SLC13A3 CHL1 HLA-DRB1 TSPAN5 PTAR1 PLXDC2 MMP17 PRKCB PGLS TEX22 EIF3E ENC1 ENOSF1 SBK1 HDGFL2 TMEM144 MYCN NDUFB1 BOC ULK1 PCBP2 RFX1 ZYX DUSP22 VKORC1L1 FOXJ3 ALKBH3 NTRK3 LEF1 RPS16 SGCD RPL8 INTS7 DAPK1 LUC7L FGF2 LTA4H AXIN2 GOLT1B PHTF2 RFXAP ASCC2 CELF1 PRPF38B INSIG1 ARNT CRLF1 GPSM2 RHOBTB1 NR2F2 EMILIN3 UNK INCENP RAP1GDS1 FREM2 PAXX LPAR6 NDE1 TMEM109 LDHB DACH1 NECAB2 TRIM59 TRIP6 NAF1 TGFB2 AMH MAPK12 CIZ1 CD34 BAIAP2 TRIB1 MYLK2 PTCH2 EHMT1 TBL1XR1 NCAPG DECR2 PCDHB14 ENTPD2 DDX56 REC8 TBC1D16 MSI1 ZDHHC8 RMI1 CPED1 PATL1 SBSPON MAP2K7 PGM5 ZFTRAF1 NMU DSC3 RBM23 RGS12 ZBTB35 RPL28 RPL32 ANKRD12 ZNF385D FBRSL1 LARP1B RASD2 ZBTB1 ELP4 BCL2L12 WSCD1 PSMG2 NCAM1 TFDP1 FAM131C DDX46 WASF2 LSM14A PUS1 DZIP1 TMEM53 ADAM12 PODN UBASH3B GALNT12 CLIP3 KDELR1 RPS27A TAFA4 NCOR2 CEMIP2 ERF ZMIZ2 SUFU EMP2 SMG7 FERRY3 MCM7 ELFN1 RPL37A PPP2R2C SPRY1 PCSK9 IGHMBP2 CDH22 TCF4 RAP1B SLX9 AP3D1 PRDM12 CAPRIN2 OAZ2 USO1 TRMT2A RPL18 ARL4C RALA SLIT2 ALG3 GABRG3 FAM135B EPM2AIP1 CTU2 ALX3 NXPH1 NFYB TMEM132C RABL6 BSG ZNF749 YWHAQ RTTN PLCB4 CLASP1 LMX1B SOX2 EIF4G2 CNTNAP2 FLNB CMIP FOXC1 P2RY11 PPIA C20orf96 RUNX3 DPP7 RCC1 ATP6V1G1 NUCLEOLIN CDK2AP1 TCF3 DHX33 SEMA6A C9 CNOT11 FAM20C PDZRN4 NEK2 TRIM28 VSTM4 ZNF446 ANAPC2 TNFRSF21 ITPRIP ROR1 LYRM7 NUP85 SUGT1 ROR2 TRMU AP3S1 PIF1 LDLRAD3 XRN2 NFIB SST CLN6 SRGAP2B XBP1 EFNA5 TUBA1B ZSCAN30 COL14A1 RFX7 IMMP1L JAM3 PDE9A COL5A1 WDFY2 SPART PRAME SORD LHX8 POLR1D C1QL1 ACADVL UBE2I DAPL1 C11orf87 POLA2 ZFAND5 ZDHHC11 GRIK3 TRIM24 SIX1 KRT10 TMEM8B RAB7A POLR2I CBX3 XPO7 DCAF16 ZNF107 ANKRD10 KDELR2 SNRPA1 TOMM7 GEM IFITM10 SULT1C4 BANF1 ZNF213 DVL1 SEMA3A PARP11 SACK1D MRFAP1 KCNAB1 FAM241B HCN1 ATP1A1 ZMYND19 GOLM1 RUSC1 TMEM131L RNPC3 GGA3 ARL4A DGKB CPOX ADAMTSL1 KCTD13 KIRREL1 TPCN1 ACTB MYOZ3 EPCAM TLE5 CRELD1 LONP1 MIMS2 PMEPA1 VWA1 GMDS MYO1B SIX6 SMTN NMT2 SYPL1 MAML2 URI1 RPL14 IFFO1 OPN3 PDLIM3 EZH2 HM13 AK5 NSD2 NHERF2 AHR ARHGAP11A MAF NFIC ATP5F1A PDCD5 ESS2 EPB41L3 TFAP4 GNPAT NDST3 SLIT1 SLC39A10 KCNJ4 KLF10 POLD3 LUM SPPL3 ADSL RAF1 MRPL36 UBA52 CTIF SLC14A1
Column: bcd-24-0278_supplementary_tables_suppst1.xlsx-ST5-Unnamed_2

Genes (8): GSX2 ISM2 EPO MNX1 BCL11B TEKT1 ASB16 MECOM
Column: bcd-24-0278_supplementary_tables_suppst1.xlsx-ST6-Unnamed_6

Genes (43): SRSF2 NOTCH1 H1-4 TYK2 AXL NRAS KIT KMT2E DNMT3A NOTCH2 KMT2A PTPN11 BRINP3 KRAS NCOR2 GATA2 NF1 SF3B1 SMC1A KDM3B SMC3 ZRSR2 BCOR KMT2D TET2 SETBP1 WT1 LPAR6 RUNX1 CREBBP SMARCA2 MED12 FLT3 ETV6 BIRC6 JAK2 ASXL1 KMT2C NSD1 U2AF1 TP53 IDH2 ASXL2
Column: bcd-24-0278_supplementary_tables_suppst1.xlsx-ST7-Unnamed_5

Genes (112): HECTD4 SLC39A8 UBE2E2 ANAPC5 KRTCAP2 CNBP MRPL1 SMIM11 EPOR POLE TNS2 NUP210L VIPAS39 ALDH5A1 ZNFX1 CDC6 LIG3 SLC2A11 PLCL2 KDM6B IQGAP2 NDEL1 NUDCD2 SMURF1 TAF9 CSKMT NRIP1 SUPT6H MINK1 COPB1 ZBTB20 RCAN1 ANKRD12 EIF3B CNPY2 TESPA1 GNA13 EPPIN GOLM2 POLR2B TP53 INTS3 RAD17 NF1 MYO1D MYCBP2 DNTTIP1 DYRK1A CLINT1 CAMK2G URB1 ZRANB2 ADNP HIPK3 USPL1 ZMYM2 PAQR3 ZNF653 TOP3A ABCA5 LRCH4 CALN1 TRIM44 DCAF7 NXF1 FOXN2 P2RX7 FGD5 UBE3B ATXN7L1 SIN3B DAPK1 DEPDC1B RGL3 CYB561A3 MAPRE1 SRSF1 SNRNP200 CLTC AP2B1 NBAS MSI2 SMARCAD1 ACACB RCOR1 LTN1 CPD CLSTN1 PITPNM2 ERI3 ADAM19 HAUS8 ASH1L TRAF4 TIMELESS RUNX1 CNOT6L DTD1 SMARCA4 ANKRD28 SCD5 ERG KCNQ1 TMEM87A UBR1 PRKAG2 MRPS31 FOXJ2 VMP1 ZNF350 ZNF586 SPAG5
Column: bcd-24-0278_supplementary_tables_suppst1.xlsx-ST10-Unnamed_1

Genes (104): GANAB PCSK2 LTA4H ZNF44 SPACA3 IL20RB AJAP1 UBAP2L SCGN HPN PDE4D KCNG1 RCAN1 SKAP2 RWDD2B ZFP64 SMURF1 ANKRD12 IGSF10 HEATR9 ADGRE2 MYO18A PATJ PEDS1 NLN SLC39A13 GAST TEC RUNX1 DNAJC14 MLH1 DNAH2 AUTS2 DNM2 SSH1 LSAMP MED12L VSTM2B SRRM3 CFAP70 FREM3 JUP ANKRD17 GPR149 TECPR2 ASB16 TKFC OR10H4 CCDC80 CLIP1 ATP8B2 MMP11 VMP1 FBXL18 TRIM44 MORN2 AHNAK SULF2 CYB561A3 DCAF7 EDIL3 UBE2E2 PLCB2 CORO1C HAP1 FER TMC4 AHSA1 BORA SLFN12L MECOM TEKT1 DAB1 MUC19 UBE2V1 ZZEF1 NF1 LIG3 PEDS1-UBE2V1 SMIM11 LRP1B SEC24C HECTD4 BAZ2A CNTNAP2 SP7 CPD ASH1L ERG CHTOP ITGAE TESPA1 SLC8A1 DAPK1 SNX11 ILF3 TBC1D19 RILP OMA1 ITGA1 ARHGEF33 ABCG2 EFCAB13 TP53
Column: bcd-24-0278_supplementary_tables_suppst1.xlsx-ST10-Unnamed_2

Genes (53): ISM2 GSX2 CLEC10A LRRC8E SP8 ASGR2 ITGB5 P2RY12 PRKCG MNX1 EPO IGSF10 EVPL GJC1 CT45A5 EFCC1 TMEM88 CCL7 BCL11B MECOM H1-2 EFNA1 FER TFR2 PRSS1 SLC22A10 CLEC4D EDIL3 KLF5 CCDC80 SCGN SLC44A4 SLC27A6 SPMIP2 RCAN1 KCNE1 MTX3 PRDM16 CFAP70 LIFR MUC19 ASMT SP7 ELL3 GAST TEKT1 ARHGEF33 CCL2 MPP2 PSAT1 ASB16 HSPB6 TTC34
Column: bcd-24-0278_supplementary_tables_suppst1.xlsx-ST11-Unnamed_3

Genes (56): ARHGEF33 EPO HEATR9 ASGR2 BCL11B EFCC1 TFR2 SP8 MPP2 EVPL SP7 EDIL3 SPMIP2 TMEM88 ELL3 IGSF10 EFNA1 SCGN PRSS1 MUC19 GJC1 MNX1 TTC34 KCNE1 HSPB6 CFAP70 PSAT1 LIFR CLEC10A CCL2 ISM2 LRRC8E ITGB5 PRDM16 FER CCDC80 CT45A3 SLC22A10 MECOM ASB16 H1-2 TEKT1 MTX3 PRKCG CLEC4D SLC27A6 KLF5 CT45A1 CCL7 H3C3 GAST ASMT P2RY12 GSX2 SLC44A4 RCAN1
Column: bcd-24-0278_supplementary_tables_suppst1.xlsx-ST11-Unnamed_4

Genes (42): NCOR1 IDH1 BCORL1 MED12 RUNX1 CSF1R WT1 ETV6 TERT MYH11 TET2 KMT2C PHF6 CEBPA NCOR2 SRSF2 BIRC6 PTPN11 KDM3B DDX41 BCOR KMT2A FLT3 KIT EZH2 DNMT3A NRAS SMARCA2 JARID2 NPM1 SMC1A U2AF1 RB1 ASXL1 NOTCH2 GATA2 STAG2 TP53 IDH2 KRAS DOK3 PLCG2
Column: bcd-24-0278_supplementary_tables_suppst1.xlsx-ST15-Unnamed_5

Paper: PMC12209774
